Gene lists read by software from the paper's tables and supplementary files (Rummagene). Names were converted to human gene symbols, whatever the organism studied; row order is not kept.

Genes (20): MACF1, PDLIM7, RPS24, WAC, GPATCH8, NDUFV3, TRIP10, BRD8, ACTN1, CCDC25, SPNS1, PKM, HP1BP3, DST, METTL26, FLOT2, EPS15L1, SLTM, CTSC, ATP2B4
Column: lnae021_suppl_Supplementary_Material.docx-0-Gene_symbol

Genes (9): PTBP1, MKI67, CDKN1A, CDKN2B, CDK1, LMNB1, NDUFV3, GAPDH, CDKN2A
Column: lnae021_suppl_Supplementary_Material.docx-2-Gene_and_transcript

Paper: PMC11749709
